Source: Rummagene, which extracts columns of genes from supplementary tables. Genes are given as human symbols even where the study used another organism, and not in the table's order.

Genes (8): HK2, CD63, SOX2, PAX6, OLIG2, CD9, CD81, GFAP
Column: ZJEV_A_1588555_SM5737.xlsx-Tabelle1-Gene_Name
Caption: Supplemental Material

Paper: PMC6442086
